Paper: PMC6467815
Gene lists read by software from the paper's tables and supplementary files (Rummagene). Names were converted to human gene symbols, whatever the organism studied; row order is not kept.

Column: v1.xml-Table_1-Genes
Genes (5): CYP51A1, CYP7A1, GAPDH, SCARB1, SREBF2
